Paper: PMC8542085 (part 1 of 5)
Gene lists read by software from the paper's tables and supplementary files (Rummagene). Names were converted to human gene symbols, whatever the organism studied; row order is not kept.

Column: cir-144-1409-s003.xlsx-3A_DEGs_iPSC_CPs_CMs-HLHS_vs_CTR
Genes (355): ABCC9, ABLIM3, ACOT2, ACY1, ADAM22, ADAR, ADHFE1, ADISSP, ADPRH, ADRM1, AFG1L, AGBL2, AHCTF1, AMFR, ANGPTL8, APOF, ARHGDIA, ARL10, ASCC1, ATP5ME, ATP9B, ATPAF2, AURKAIP1, B3GNT5, BANF1, BCL11A, BCL2L1, BCL2L12, BMP1, BMPER, BRCA1, BRPF1, BRSK2, BUD31, C14orf93, C16orf95, C21orf58, CABLES1, CACNB2, CACNB4, CAMK1, CAMKK1, CASD1, CATSPERE, CBARP, CCDC136, CCDC39, CCDC91, CD52, CDK1, CEP164, CEP192, CEP57, CFAP54, CFHR3, CHML, CIAPIN1, CITED1, CLASP2, CLDND2, CLEC7A, CMSS1, CMTM7, COMMD5, CORO1B, COX6A1, CPNE3, CRACR2A, CREB3, CRPPA, CRYBG3, CSF1, CSNK1G1, CTBP2, CYB5R4, CYC1, DAAM1, DACH2, DCUN1D2, DDOST, DNAI3, DNAJC12, DPY19L4, DYNLT5, EFCAB14, EGF, EIF2B2, EIPR1, ELAC2, EML6, ENTPD1, EPS8, EXOC3L2, EXOSC9, FAM117A, FAM120C, FAM135A, FAM20C, FAM53B, FANCM, FBXL3, FBXO10, FHL2, FIRRM, FOXL2NB, FRMD3, FZD6, GABARAP, GABPB2, GALK2, GALM, GAS2L3, GHITM, GK3, GLO1, GLRX5, GMPPA, GNB2, GORASP2, GPM6B, GPR137, GPR17, GRIK4, GTF2H2C, H2BC15, H4C15, HIP1R, HNRNPA3, HNRNPU, HOXB13, IFT38, IMPDH1, INO80C, INPP1, INTS12, INTU, IQCC, IQUB, KATNIP, KDELR2, KIAA1328, KIAA2013, KIF14, KIF1C, KLHL11, KLHL31, KRCC1, KRTCAP2, LIMK2, LRCH1, LRRC19, LRRC27, LYSMD4, MAB21L3, MAPDA, MAPKAPK2, MARK2, MC2R, MCAT, MGA, MIER2, MKKS, MOCOS, MPHOSPH8, MPV17L, MRPL47, MSH4, MSH5, MSS51, MYL12A, MYL9, MYLK3, MYOZ3, MYRFL, N4BP2, NACC1, NALF2, NBPF11, NFIA, NIBAN3, NICOL1, NPAS2, NPFFR2, NTHL1, NUDT22, NXPH3, OGN, OSTF1, OTUB1, OXR1, P4HA3, PABPC5, PARD3B, PCDHB2, PCNX4, PDE1A, PHC3, PHETA2, PHIP, PLB1, PLEKHG3, PNN, POFUT4, POGLUT2, POLB, POLR2C, POLR2F, POMT1, PPIL1, PPP1R16B, PPP1R3B, PPP1R3G, PPP2CB, PRDM6, PRKG1, PROK2, PSENEN, PSMB3, PTCD3, PUS7L, PVR, QPCT, QRICH1, R3HCC1L, RABEP1, RABL3, RABL6, RAD51B, RAD54B, RALGAPA1, RARB, RB1CC1, RBMX, RDM1, RETREG3, RFX3, RGS20, RHNO1, RIMKLB, RIOX2, RLIG1, RMDN2, RNASEL, RNF149, RNF222, RO60, RPGRIP1L, RPL26L1, RSRP1, RTCB, RWDD3, SASS6, SELENOK, SETDB1, SETDB2, SFRP2, SH2B1, SH3RF2, SHKBP1, SHOC1, SLC16A8, SLC25A39, SLC26A11, SLC26A8, SLC39A1, SLC67A2, SLF1, SMCHD1, SMIM18, SMU1, SMURF1, SNRPB, SNX12, SNX18, SNX2, SP6, SPATA12, SPINK8, SSTR3, STARD9, SUPT20H, SUSD2, SYNRG, SYTL2, SYTL3, TAFA5, TAS2R5, TCAF2, TCEAL3, TCF7L2, TDRD12, TENT4B, TFDP2, THSD1, TIA1, TIGD1, TMED9, TMEM11, TMEM117, TMEM205, TMEM25, TMEM45A, TMEM65, TMTC3, TNKS2, TOMM40L, TRIAP1, TRIP11, TRMT1L, TRNAU1AP, TRNT1, TTC22, TTC34, TTLL10, TTN, TUBB6, TXNDC11, TYMP, UBA5, UBALD1, UBC, UBE2A, UBE3A, UBE3B, UBR1, UHRF2, UPF1, USP51, VAMP4, VANGL2, VPS13B, WDR13, WDR74, WNK1, WNT3, WRNIP1, XIAP, YPEL2, ZBED4, ZC3H8, ZCCHC18, ZDHHC23, ZFYVE16, ZNF154, ZNF182, ZNF19, ZNF273, ZNF383, ZNF425, ZNF57, ZNF575, ZNF670, ZNF853, ZSWIM7, ZYX

Column: cir-144-1409-s003.xlsx-3A_DEGs_iPSC_CPs_CMs-HLHS_vs_CTR_1
Genes (461): ABCF2, ABL1, ACIN1, ACSF3, ACVR1B, ADAMTS10, ADM2, ADPGK, AFTPH, AGAP5, AGTRAP, AIP, AKR1C2, ALDH1A2, AMH, ANKRD29, ANKRD30BL, ANKRD63, ANKRD9, ANO4, ANPEP, AQP5, ARF5, ARFGAP3, ARHGAP11B, ARHGEF18, ARHGEF35, ARID1B, ARID4A, ARL6IP6, ARMCX1, ARNT, ARPC1A, ASCL5, ASPDH, ATG9A, ATP5MC1, ATP5PF, AVIL, B9D2, BAALC, BAG5, BAK1, BCAP29, BCAS3, BCKDHA, BEST1, BICD1, BLOC1S5, BLOC1S6, BLTP3B, BTBD8, BTN3A3, C11orf68, C1S, C1orf174, C4orf33, CACNA2D4, CACTIN, CADM2, CALHM1, CALY, CASTOR1, CBLN3, CCAR2, CCDC160, CCDC3, CCDC74A, CCNJL, CDC123, CDC25C, CDH4, CDK12, CEP290, CFAP184, CFAP300, CFC1, CFDP1, CGREF1, CLEC18B, CLVS1, CNTN3, COL6A3, COMMD2, COX6A1, CPNE5, CRMP1, CSMD2, CTDNEP1, CTNNBL1, CTNND2, CTSD, CTSO, CTU2, CUL1, CYBRD1, CYSTM1, DAB1, DCAF8, DCHS2, DCST1, DCTN6, DDX1, DDX19B, DDX47, DERL3, DET1, DHFR, DIP2C, DIS3L, DLEU7, DNAJB6, DNAJC1, DNAJC21, DPH1, DPPA2, DSCC1, DUS2, DUS3L, ELOVL4, EML6, EMSY, EPG5, ERCC4, EXT2, FADS3, FAM227A, FAM47E, FAM50B, FANCI, FARSA, FBXO27, FDXR, FGF8, FNIP1, FRG1, FUS, FYB2, GABPA, GALNT1, GBA2, GBGT1, GBP4, GDF11, GDF7, GHITM, GLUL, GMPPB, GNG13, GPBP1, GPHN, GPR37, GPR75, GPR83, GREP1, GRHPR, GRIK2, GRIN2D, GRINA, GRM8, GTF3A, H1-3, H3-4, HDAC3, HEATR5A, HENMT1, HIPK2, HNRNPA1, HNRNPA2B1, HOXB4, HOXD3, HS1BP3, HSPB1, HTR7, HUS1, IFIT5, IFT122, IGFBP6, IKZF5, IL7, IMPA1, INPP1, INSYN1, INTS7, IQSEC1, KCNN1, KCTD1, KDELR1, KDELR3, KHNYN, KICS2, KIF21A, KLF8, KLHL21, LACC1, LAPTM5, LGR5, LGR6, LHPP, LLGL1, LMBR1, LMBR1L, LMF2, LRATD1, LSM10, LTB4R, LUM, LURAP1L, LYG1, LYL1, LYSMD4, MAGEL2, MAGI1, MAPK4, MARCKSL1, MARK4, MDFIC, MED7, MEGF8, MEIS3, METTL22, MFAP2, MFSD1, MGAT4C, MKRN2, MLKL, MOB2, MRAP2, MRPL12, MRPL58, MRPS22, MSS51, MST1R, MVB12A, MYL4, MYLK, MYNN, MYO9B, NAA25, NAA40, NCBP2, NEB, NECTIN3, NOXRED1, NPDC1, NPTN, NPY1R, NQO1, NR3C1, NSUN2, OCEL1, ODC1, OSCAR, OSGEPL1, P4HA3, PABIR3, PABPN1, PACS1, PAK3, PANK2, PAQR7, PARVA, PCDHA6, PDCD5, PDF, PGAP3, PGGT1B, PHYH, PHYHIPL, PIK3R2, PITHD1, PKD2, PLBD2, PLCL1, PLG, PLGRKT, POLR3K, POMGNT2, PPARA, PPP2R2A, PPP2R5B, PPP3CA, PPP3CB, PPP6R2, PRIMPOL, PRNP, PRPF31, PSMA1, PTGER3, PTX4, RAB40B, RAB7A, RABAC1, RABEPK, RAC2, RAP1GAP, RAP1GDS1, RASA4B, RBM15, RCN3, RELT, RETREG2, RFX1, RFX3, RGCC, RHD, RNF115, RNF166, RNF25, RNF4, RPP21, RPS19BP1, RPSA2, RPTOR, RRP1, RRP9, RRS1, RSPO2, RSRC2, RTN3, SBF2, SCOC, SCYL1, SDSL, SEC11A, SENP1, SERPINB8, SEZ6L, SFRP1, SHARPIN, SHISA3, SHISA4, SHLD1, SHROOM1, SIRT2, SIRT6, SLC16A14, SLC17A5, SLC23A1, SLC25A14, SLC25A39, SLC25A46, SLC29A4, SLC2A14, SLC37A4, SMDT1, SMPD2, SMU1, SMYD2, SOD1, SORT1, SOWAHB, SOX5, SOX8, SP2, SPARCL1, SPATA12, SPHK2, SPRN, SREK1IP1, SSBP3, ST6GALNAC2, ST7L, STAMBP, STEAP4, STK32C, STK39, STMN1, STN1, STX5, SYT1, SYT12, SZRD1, TAB3, TAF10, TAF7, TARDBP, TARS2, TBKBP1, TCAF1, TCF15, TDG, TERT, TFAM, TIMM44, TIPE3, TMEM106B, TMEM121, TMEM158, TMEM170A, TMEM185B, TMEM254, TMEM259, TMEM35A, TMEM63B, TMIE, TMPRSS6, TMTC1, TNS2, TOGARAM2, TPRG1L, TRAF7, TRAPPC1, TRIM61, TRPT1, TSC1, TTLL2, TTYH1, TYK2, TZMP1, UBA6, UBAP2, UBC, UBE2D2, UBE2J2, UBE2QL1, UBR5, UBXN10, UCN, UCP3, UGDH, ULK3, UPF2, UPP2, UROD, USP3, UTP25, VAC14, VAMP4, VEGFB, VLDLR, VWA7, WAC, WASHC2A, WDHD1, WDR11, WDR41, WDR74, WDR89, WRNIP1, XPO1, YIF1B, ZBTB14, ZBTB25, ZBTB4, ZBTB7A, ZNF177, ZNF180, ZNF224, ZNF337, ZNF354C, ZNF385A, ZNF404, ZNF473, ZNF487, ZNF506, ZNF544, ZNF649, ZNF684, ZNF852, ZSCAN18

Column: cir-144-1409-s003.xlsx-3A_DEGs_iPSC_CPs_CMs-HLHS_vs_CTR_2
Genes (396): AACS, ABCB9, ABCF1, ABTB1, ACAD11, ACTR1A, ADAM10, ADORA2A, AFMID, AGTRAP, AJUBA, ALDH1A1, ALDH8A1, ALKBH6, ANKRD35, ANKRD44, ANPEP, AP3B2, AP3S2, APOB, ARFIP2, ARHGAP26, ARHGEF28, ARID5A, ARL5A, ARL6, ARMCX4, ATF7IP, ATP2B3, ATP5MC3, AZI2, BCAS3, BDP1, BEST3, BET1L, BLMH, BRAP, BRIX1, BRME1, BRMS1, BTN2A2, C9orf153, CA2, CACNA2D4, CALHM4, CAMLG, CARD9, CARS1, CCDC157, CCDC167, CCDC28A, CCNC, CDH18, CDH8, CFAP46, CFAP73, CHL1, CHN1, CHRM3, CHST12, CLDN3, CLEC7A, CMTM8, COL6A6, COX7A2L, COXFA4L2, CRELD2, CSPG4, CTXN1, DCTN2, DDIT4, DGCR8, DIO2, DISC1, DMRTA1, DNAJC21, DNAJC3, DNAJC6, DNM2, DOCK5, DPH6, DPYSL4, DUOX2, DUSP2, EDEM3, EEF1AKMT2, EEF1B2, EFCAB6, EGLN3, EIF2B5, EIF3I, ENTPD6, ENTPD8, EPHB1, EQTN, ERGIC3, ERICH1, F2R, F3, FAM111A, FAM174A, FAT2, FBXL8, FBXW9, FCGR1A, FCHSD1, FNDC11, FNDC9, FRMD3, FTSJ3, FUNDC1, G6PD, GAA, GAS7, GCAT, GGCX, GHITM, GLI1, GLIS2, GNAI2, GNL3L, GNPAT, GOLGA8S, GPA33, GPAM, GPBAR1, GPR135, GPR63, GPRC5B, GREB1, GRIN2C, GTF2H2C, H2AC18, H4C6, HACL2, HAL, HDX, HENMT1, HLA-DPB1, HOXB9, HRAS, HSDL1, HSPA12B, HTR7, HTRA2, ID2, IDNK, IGDCC3, IGLON5, IMP4, ING3, INTS10, ITGB1BP1, ITPKB, IZUMO1, JTB, KCNS2, KIAA0753, KLF8, KLHDC7A, KLHL20, LAX1, LCOR, LHFPL1, LHFPL2, LINS1, LNX1, LRRC57, LRRC8E, LRRIQ1, LSM7, LUZP2, LY6E, LYST, LZTFL1, MAP3K5, MAP4K2, MAP4K3, MAST4, MATK, MBOAT7, ME2, METTL16, METTL25B, METTL9, MICOS10, MICOS13, MIP, MIS12, MOGS, MPI, MPP3, MPRIP, MRPL15, MRPS16, MRPS17, MRPS28, MTA3, MVD, MZT1, N4BP2L1, NAALADL1, NANOS1, NBPF10, NDUFAF4, NDUFB4, NDUFV3, NEBL, NEDD4L, NISCH, NOL12, NOXRED1, NPRL3, NPY, NQO1, NR2C1, NRBP2, NRGN, NSMF, NUDC, NUMB, OPN3, OTULIN, OXA1L, OXNAD1, P4HA3, PAF1, PARP10, PARP6, PATE4, PCDHA2, PCDHA7, PCDHA9, PDE7A, PDHB, PDIK1L, PDK1, PDP1, PEX6, PEX7, PGBD1, PHF5A, PHLDB3, PLA2G10, PLBD2, PLEKHA8, PLEKHB2, PLEKHH2, PLPP5, PLSCR4, PMS1, PNN, PNRC1, POLR1F, POT1, PPIH, PPP1R36, PPP1R3F, PPP2R5A, PRKCG, PROB1, PRPH2, PRPSAP2, PRR22, PSMD7, PUS3, PZP, RABGAP1L, RALGDS, RARS2, RASGRP3, RBM43, RBM44, RD3, RELA, RGPD5, RHNO1, RHOF, RHOQ, RNF144A, RNF34, ROBO3, ROCK1, RPL10, RRM2, RUMY4, SCAND3, SDHB, SEMA4G, SERPINB1, SERPINE1, SETD3, SETDB1, SGSM1, SH3BGR, SKA2, SLC25A25, SLC35G6, SMCHD1, SNRNP27, SNRNP40, SOX5, SPCS3, SPECC1L, SPMIP9, SPOP, SRRM4, SSBP4, SSC4D, ST6GALNAC5, ST8SIA1, STK38, SUCO, SUDS3, SUMF1, SUSD2, SUV39H1, SYT14, TAF7, TBCD, TCAF1, TDP1, TGFB2, THAP8, THOC5, TINF2, TMC3, TMCO6, TMEM101, TMEM121B, TMEM150A, TMEM18, TMEM219, TMEM221, TMEM248, TMLHE, TMSB10, TMX1, TNFAIP2, TOE1, TOP6BL, TOR1A, TRAPPC6A, TRIP4, TSACC, TSEN54, TSLIG3B, TSR1, TTC23, UBE2J2, UBFD1, UBXN2B, UCK2, UNC5CL, URB1, USF1, USP31, USP42, VEGFB, VPS33B, VPS37D, VPS41, VRK1, WDR31, WTAP, WWOX, YJU2B, ZDHHC1, ZFAND3, ZFP28, ZKSCAN2, ZNF136, ZNF138, ZNF146, ZNF20, ZNF215, ZNF264, ZNF284, ZNF285, ZNF300, ZNF324, ZNF350, ZNF354C, ZNF382, ZNF471, ZNF502, ZNF511, ZNF529, ZNF568, ZNF571, ZNF577, ZNF585B, ZNF616, ZNF736, ZNF792, ZNF829

Column: cir-144-1409-s003.xlsx-3A_DEGs_iPSC_CPs_CMs-HLHS_vs_CTR_3
Genes (632): ABCA2, ABCA9, ABCB6, ABCE1, ACADS, ACBD4, ACSF3, ACSL5, ACTR2, ACVR2B, ADAM17, ADCK2, ADGRG2, ADH4, AK5, AK9, AKIP1, AKNA, AKT3, ALYREF, AMIGO1, AMPD2, ANGPTL8, ANKRD44, ANKS3, ANP32B, ANXA7, AP2M1, APOBEC2, APOBEC3F, APTX, ARHGEF6, ARMH1, ARMH4, ARPC3, ARR3, ASB1, ATAD3B, ATE1, ATP4B, ATP6V1E2, ATRNL1, AVPR1A, BCCIP, BCDIN3D, BEST4, BMP8A, BRF1, BRINP2, BRMS1, BZW1, C10orf88, C11orf58, C16orf46, C1QBP, C2orf68, C9orf43, CA8, CALD1, CANT1, CASC3, CCDC127, CCDC62, CCDC68, CCDC71L, CCDC85C, CCL2, CCNI, CCNYL1, CCT2, CCT5, CD164, CD320, CDC7, CDK13, CDK5RAP3, CDKN2A, CDKN2B, CELSR1, CEMIP, CEMIP2, CEP290, CFAP300, CFI, CHIC2, CHKB, CHRM2, CHST10, CHTOP, CHURC1, CIAO2A, CIB2, CIP2A, CLIC5, CLMP, CLTA, CNTN5, COQ5, COTL1, COX16, COX18, COX7A2, CPNE5, CPT1A, CREBRF, CSTF2, CTC1, CUL2, CYB5B, CYB5D1, CYB5R1, CYCS, CYP4X1, CYRIB, CYTH1, DBF4, DCAF17, DDX18, DDX46, DDX54, DDX59, DENND2D, DESI1, DET1, DGAT1, DGKE, DHRS12, DHRS2, DIMT1, DIO3, DNAJC4, DNAL4, DOCK11, DPH5, DPH6, DPM1, DR1, DSCAML1, DTD1, DUS3L, DUSP12, DUSP16, DUSP2, ECHDC1, EDARADD, EFNB2, EGLN3, EIF2B1, EIF2S1, EIF2S2, EIF3J, EIF4B, EIF4E3, EIF4G1, EIF5, EIF5B, ELOB, ELOVL5, ELP5, ERI2, ERICH1, ESRRG, ETAA1, ETF1, ETV1, EYA1, F10, FAH, FAM117A, FAM193B, FAM216A, FAM227B, FAM3C, FARSA, FBLN1, FBXO33, FCHSD1, FER1L6, FGF11, FHIP2B, FHOD3, FLVCR1, FRA10AC1, FSTL1, FUNDC1, FUT2, FXYD3, FYCO1, G3BP2, GADD45G, GALNT12, GANC, GART, GATA5, GATD1, GBP5, GCNA, GCSAM, GDF5, GFM1, GJC1, GJD2, GLCE, GLRX, GLRX5, GLUL, GNL2, GNL3L, GOLT1A, GOSR1, GPI, GPR39, GPX1, GRB2, GRIN2C, GRPEL1, GRWD1, GSTM4, GTF2H2C, GTPBP6, H1-3, H2AZ1, H4C6, HCFC1, HDAC11, HDAC7, HECA, HECTD1, HERC1, HERPUD2, HEXD, HIGD1A, HM13, HNRNPDL, HNRNPK, HNRNPM, HNRNPU, HNRNPUL2, HPS4, HSD17B12, HSDL1, HSPA1B, HSPA1L, HSPA8, ICAM1, ID2, IDE, IGIP, IKZF2, ING3, INHBE, IRF7, ITGAE, JHY, KANK1, KAT6A, KAZN, KBTBD6, KCNMB4, KCTD12, KCTD20, KDM5A, KIAA0040, KIFAP3, KLC4, KLHDC1, KLK10, KLLN, KNDC1, KPNA3, KRT36, L2HGDH, LANCL2, LCK, LCOR, LEMD2, LPP, LRP10, LRRC10B, LRRC15, LRRC45, LRRC8C, LRRTM2, LYAR, LYRM7, MACF1, MAGT1, MAP3K13, MAP9, MAST1, MAT2A, MATR3, MCM8, MED10, MED7, MEGF10, METTL8, MFSD1, MFSD11, MGRN1, MIMS2, MIX23, MLH3, MMP24, MMP25, MORF4L1, MORN2, MPHOSPH10, MPST, MRFAP1, MROH7, MRPL19, MRPL47, MRPL49, MRPL57, MRPS18C, MRTFB, MSL1, MSLN, MTDH, MTFR1, MTMR11, MTMR2, MTRFR, MTRR, MTURN, MXI1, MYADM, MYCL, MYDGF, MYO18A, MYSM1, MZF1, NAMPT, NANS, NAPA, NBR1, NCLN, NDFIP2, NEIL1, NEK9, NELFA, NELFCD, NFKBIL1, NIPA2, NKD2, NKIRAS2, NKX2-3, NME1, NOA1, NOC2L, NOP10, NOP53, NOP58, NPAS1, NSDHL, NSUN4, NTF4, NUCLEOLIN, NUDCD2, NUDT2, NUS1, NXPE1, OAF, ODR4, OIP5, OSGIN1, OTUD7A, OXA1L, OXR1, P4HB, PABIR3, PACS1, PAF1, PAFAH1B2, PAGE4, PAICS, PALMD, PAQR7, PARP14, PAXX, PCDHA6, PCDHA8, PCMTD1, PCP4, PDCD11, PDRG1, PET117, PGAP3, PGGT1B, PGK1, PI4K2A, PIGV, PKD1L1, PLBD1, PLCE1, PLEKHF2, PLGLB2, PLIN4, PLK5, PLPP3, PNPLA8, POLL, POLR2F, POLR2J, POLR3B, POMP, PPARGC1A, PPDPF, PPIA, PPIB, PPM1L, PPP1R3B, PPP6R1, PRELID1, PRKAR2A, PRKN, PRP4K, PRPF19, PRPF31, PSMD12, PSMD14, PSMD6, PSMD8, PSPH, PTDSS1, PTPN12, PTPN2, RAB33B, RAB40B, RAI2, RAN, RAPGEF6, RASA2, RASSF8, RBM19, RBM27, RCCD1, REEP5, RELL1, RELT, RFT1, RIMKLB, RIOK3, RIOX2, RMDN3, RNASEH2C, RNF146, RNF213, RNFT2, RPL12, RPL28, RPL7A, RPS6KA5, RRH, RRS1, RSPH4A, RTL1, RUNX3, S100PBP, SAAL1, SAE1, SAMD14, SCFD2, SEC14L1, SELENOK, SELENON, SELPLG, SENP5, SERPINF2, SF3B3, SF3B5, SFMBT1, SFTPB, SGK3, SGSM2, SH3BGR, SHISAL2B, SHLD1, SHROOM4, SIPA1L2, SKIDA1, SLA2, SLC10A1, SLC16A4, SLC17A8, SLC22A3, SLC25A4, SLC26A2, SLC27A3, SLC29A3, SLC30A6, SLC30A7, SLC4A8, SLC67A1, SLC8B1, SLCO1A2, SLCO6A1, SLMAP, SMIM12, SMN2, SMOC2, SMYD5, SNAPC2, SNRPD3, SNRPF, SNTG2, SNX24, SORBS3, SPAG4, SPAG8, SPIDR, SPRED3, SPRYD7, SRF, SRL, SRP14, SRPRB, SRRM4, SSC4D, SSR3, ST6GAL2, STARD3NL, STMN2, SUB1, SUCLA2, SUPV3L1, SYCE2, SYN1, SYNE3, SYNJ2BP, SYT1, TAB1, TAF2, TAF7, TARBP2, TASOR2, TBC1D10A, TBC1D2B, TBL2, TCEANC, TDG, TECPR2, TEF, TENT2, TERF2IP, TGDS, TIE1, TIPRL, TK2, TM2D1, TM9SF3, TMC6, TMED6, TMEM126A, TMEM218, TMEM97, TNFRSF10D, TNKS, TPM2, TRABD2A, TRAPPC4, TRHDE, TRIM3, TRPC7, TRPV2, TSLIG3A, TSSK6, TTC1, TTC14, TTC39B, TTC4, TTI2, TUT4, U2AF1L4, U2AF2, UBA6, UBE2G2, UBE2L3, UBE2V1, UBE2W, UBP1, ULK3, UNC5B, UPK1B, USP15, UTP11, UTP6, VCL, VSIG10, VSIG10L, WASHC4, WBP11, WDR43, XIRP1, YES1, YIPF4, YME1L1, YPEL3, YTHDC2, YWHAQ, YY1AP1, ZBTB3, ZC3H6, ZFP1, ZFP14, ZFYVE16, ZKSCAN2, ZKSCAN8, ZNF177, ZNF212, ZNF226, ZNF227, ZNF236, ZNF264, ZNF285, ZNF354C, ZNF382, ZNF420, ZNF446, ZNF449, ZNF529, ZNF547, ZNF568, ZNF581, ZNF585B, ZNF654, ZNF700, ZNF736, ZNF883, ZNRD2, ZSCAN18

Column: cir-144-1409-s003.xlsx-3A_DEGs_iPSC_CPs_CMs-HLHS_vs_CTR_4
Genes (374): ABCB9, ACADVL, ACIN1, ACKR2, ACVR2A, ADPGK, AFTPH, AGA, AIFM1, AKIRIN2, AMZ2, ANAPC15, ANGPT4, ARHGAP15, ARHGAP40, ARHGEF37, ARL4A, ARL6IP5, ASAP1, ASB16, ATP5PB, ATPAF2, ATXN7L3, AUH, B3GNT9, B9D2, BEAN1, BRD10, BRF2, BRSK1, BUD31, C19orf47, C1orf74, C2orf72, C4orf33, C6orf118, CABYR, CACNG8, CAMK1D, CAMK2A, CAPN15, CCDC126, CCDC81, CCDC87, CCL5, CCND3, CDC27, CDH1, CDH7, CDS1, CDS2, CEP43, CGGBP1, CHCHD6, CHD4, CIB2, CIPC, CLDND1, CLTCL1, CLU, CNMD, COASY, COL27A1, COL4A6, COL7A1, COQ8A, COQ9, CPSF1, CRYAB, CSTF2, CSTF3, CXCL1, CYB5R2, CYBA, DMAC1, DNAH12, DOK1, DOLPP1, DPM1, DUSP8, DUT, DVL2, ECI2, EGLN1, EIF1B, EIF2AK1, EIF4EBP2, EIPR1, ELMO2, ELP4, EPHA1, ERG28, ERI3, ERLIN1, ESCO1, FAM120AOS, FAM241A, FBRSL1, FBXO28, FHIP1B, FKBP7, FOXO6, FXYD1, GAA, GABRA2, GALNT14, GBP4, GCNT4, GEM, GFRA3, GMFG, GNA12, GOLGA8B, GPATCH2, GPR18, GPR34, GPRASP3, GRAMD2B, GRB7, GSDME, GTF2H1, H1-3, H2AC11, H2AC12, H2AC21, H2AZ1, H3C2, H3C4, H3C8, H4C3, H4C5, HBP1, HDAC8, HDDC2, HIP1R, HLCS, HMGN3, HMX1, HNRNPUL1, HOXB2, HP, HSD17B10, HSD17B13, HSPB6, IDE, IFNLR1, IFT43, IK, IL1B, INAFM1, ING4, INSYN2A, INTS13, INTS5, IQCH, ISM2, ISOC2, ITGB1, JAG2, KCNJ10, KCNJ8, KCTD9, KLB, KMT5C, KPNA5, LATS1, LENG8, LHFPL1, LIPH, LONP2, LPIN1, LSM12, LYG1, LYSET, MAF1, MAL2, MAN1B1, MBD3, MCTS1, MECR, MELK, MFSD11, MIXL1, MLANA, MOCS2, MON2, MORC4, MPP1, MRPL3, MRPS23, MTFMT, MYO19, NAA10, NAA35, NAPG, NBPF15, NCBP2AS2, NDUFAF2, NEMF, NFATC3, NKTR, NLN, NOTCH2, NPR3, NPRL2, NTF3, NUDT12, NUP88, OAZ3, ODF2, OIP5, OSBP, OSBPL10, OTUD1, PALS1, PC, PCNT, PDCD10, PDGFB, PGP, PIAS1, PIDD1, PIK3IP1, PILRB, PKN3, PLA2G6, PLD5, PLEKHO2, PLLP, PNRC1, POLR3B, POMZP3, PON3, POP4, POU5F1, PPCS, PREB, PRORP, PRRG2, RABAC1, RALGAPA1, RAP1B, RBM47, RGS10, RIOX2, RNF123, RNFT2, RPL10, RPLP2, RPS16, RPS6KA6, RRAS, RRM2, SACK1E, SAMD4B, SAP130, SAPCD1, SCAMP3, SCAMP5, SCN2B, SCNM1, SEC61G, SELENOO, SEMA3D, SERPIND1, SFSWAP, SH3BGR, SH3BP5, SHPRH, SIKE1, SIPA1L3, SLC12A4, SLC1A1, SLC22A5, SLC25A1, SLC25A10, SLC25A28, SLC51A, SLC9D1, SLTM, SMARCC2, SMPD2, SMUG1, SNRPD2, SON, SPCS1, SPDL1, SPIDR, SPMIP8, SRRM3, STK17A, STK17B, STK26, STYX, SULT1B1, SYT6, TACC2, TAS2R3, TBC1D2B, TBCCD1, TBPL1, TCTA, TGFBR2, TGFBRAP1, TGIF2, THAP1, THSD7B, TIMCC, TK1, TMC6, TMEM167B, TMEM217, TMEM229A, TMEM258, TMEM35A, TMIE, TNNT3, TOM1, TOR1A, TPD52L2, TRABD2A, TRAFD1, TRIM22, TRIOBP, TRMT9B, TSEN15, TTL, TTLL12, TUFM, TXN2, TXNL4A, UBA52, UBE2D1, UBE2W, UBQLN2, UCKL1, UNC50, UNG, VAPB, VGLL2, VSTM4, WASHC2C, WDR83, WDSUB1, XKR8, YIPF3, YIPF5, ZAP70, ZBED11, ZBTB20, ZBTB37, ZC3H13, ZDHHC19, ZER1, ZNF124, ZNF165, ZNF200, ZNF205, ZNF225, ZNF264, ZNF287, ZNF335, ZNF362, ZNF407, ZNF440, ZNF550, ZNF554, ZNF576, ZNF586, ZNF646, ZPR1, ZSCAN10, ZSWIM1, ZWILCH

Column: cir-144-1409-s003.xlsx-3A_DEGs_iPSC_CPs_CMs-HLHS_vs_CTR_5
Genes (385): ABCC9, ABHD8, ABI1, ACD, ACSF3, ACSS3, ADAMTSL5, ADGRL1, ADGRL4, ADPGK, AKIRIN2, AKR7A2, ANKRD18B, ANKRD37, ANKRD39, AP1M1, APPL1, ARF6, ARFGEF3, ARHGAP26, ARHGEF19, ARID3B, ATG14, ATRIP, ATRNL1, AVIL, B2M, BAG1, BCAS4, BCORL1, BEX2, BEX4, BICDL1, BRD3, BTBD2, C14orf119, C2CD4C, C4orf36, CA13, CACNA1C, CACUL1, CAMKK2, CARNMT1, CCDC24, CCDC62, CCDC74B, CCNE1, CCNP, CCNYL1, CDC50B, CDCA8, CDHR4, CDK2AP2, CDK8, CDKN2C, CDRT4, CHD5, CHN2, CHTOP, CIZ1, CLEC11A, CLIC6, CLN3, CLOCK, CLSTN1, CNOT12, CNTFR, COA3, COCH, COMMD9, CORO1B, CRCP, CSNK1E, CTBS, CUTC, CYB561A3, CYP1A2, DCAF8, DHX29, DHX35, DNAH17, DNAJA4, DNAJC16, DNAJC4, DUSP12, DUSP18, DVL1, ECEL1, EDARADD, EDC3, EEF2, EFCAB13, EIF2D, ELP2, EMB, EML6, EPN1, ERCC2, ERP29, ESR1, ETNK1, EXOG, FAM20C, FBXO38, FBXO46, FEZF1, FMO5, FTCD, G6PC3, GALNT16, GALNT8, GALNTL6, GAPVD1, GAS2, GGPS1, GNAI2, GNPTG, GNRH1, GOLGA8H, GPKOW, GPR107, GPR137, GPR173, GPR75-ASB3, GPS1, H2AC21, H3-3B, H3C6, HBS1L, HCCS, HCFC1R1, HCN3, HIKESHI, HLA-E, HM13, HMG20B, HNRNPL, HSD17B1, IER5, IFFO1, IFRD2, IMPACT, ING5, IPO13, ITGA10, ITGB8, JUN, KCNG3, KCTD17, KCTD4, KDM1B, KIAA1586, KIF5B, LAPTM5, LEPROT, LGI4, LIG3, LITAF, LLGL2, LMLN, LPIN1, LRRC37A2, LSR, LYPLA2, LYSMD3, M6PR, MAD2L2, MAGED2, MAGEE1, MAK, MAP2K2, MAP4K5, MAPKAP1, MCM6, MCM9, MCUB, MEAF6, MEN1, METAP1, METTL4, MGA, MICALL1, MLF2, MLH3, MMACHC, MOGS, MOXD1, MTFMT, MTSS2, MUC5B, MYBBP1A, MYO18A, MYOM2, NALF2, NAP1L5, NBPF9, NDUFA9, NECAB2, NECTIN1, NFE2L2, NGRN, NME1-NME2, NOL7, NPC2, NR2F1, NR4A2, NSUN5, NUBP2, NUDT13, PAFAH1B1, PAK1, PARP9, PCED1A, PDCD7, PEX16, PEX5, PFAS, PGCKA1, PHYKPL, PICK1, PLD5, PLPPR3, PLSCR1, POLB, POLR2F, POLR3D, PON1, POR, PPFIBP1, PPP1R16B, PPP1R9B, PPP2R3C, PPT1, PRDM14, PRKAG1, PTP4A3, PWP2, PYCR1, R3HCC1, RASGRF2, RASL12, RETSAT, REX1BD, REXO2, RFESD, RITA1, RNASE1, RNF122, RNF19B, RNFT2, RPF1, RTN4R, SALL2, SAT1, SC5D, SEC11C, SEC23A, SEH1L, SEMA4F, SEMA4G, SERINC2, SERPINE3, SERTAD1, SESN2, SH3BP5L, SHISAL2A, SHMT1, SHQ1, SLC12A2, SLC1A3, SLC24A1, SLC25A12, SLC25A46, SLC26A2, SLC2A5, SLC30A4-AS1, SLC38A7, SLC41A2, SLC68A1, SLC7A3, SMIM10, SOX17, SPDYA, SPRYD4, SPTLC2, SPTSSB, SSTR2, STAB1, STAM2, STAT5A, STK25, STMN3, STRN4, STX4, STXBP1, SUV39H2, SYT6, TAF2, TAF9, TAMM41, TAP1, TBC1D22B, TBC1D8B, TBL1X, TCEAL1, TCTN3, TGIF1, TIGD7, TINCR, TIPE1, TJP3, TM7SF2, TMEM168, TMEM169, TMEM203, TMEM50B, TNIP1, TRABD, TRAF2, TRAF3IP3, TRAK1, TRIM22, TRIM8, TSHR, TTC12, TTC7A, TTF1, TTLL12, TTLL9, TUSC1, TVP23C, UBA7, UBE2R2, UBQLN4, UBR7, UCHL1, UHMK1, ULBP1, ULK1, UNC119B, USP20, USP25, USP34, USP38, UXS1, VAPB, VIRMA, VPS13B, VPS51, VXN, WDPCP, WDR55, WDR83OS, WDTC1, WFDC1, WSB1, WWC1, WWTR1, XYLB, YAF2, YJEFN3, ZBTB11, ZBTB12, ZBTB25, ZBTB49, ZC3H18, ZDHHC18, ZNF165, ZNF169, ZNF175, ZNF189, ZNF19, ZNF219, ZNF222, ZNF35, ZNF546, ZNF552, ZNF620, ZNF74, ZNF780B, ZNF853, ZNF888, ZNRF3, ZSCAN5B, ZXDA

Column: cir-144-1409-s003.xlsx-3A_DEGs_iPSC_CPs_CMs-HLHS_vs_CTR_6
Genes (546): ABCC2, ABTB3, ACBD3, ACIN1, ACP4, ADCK5, AFG3L2, AGRN, AIDA, AKR1C3, ALDH16A1, ALG9, ALOX12, ANAPC5, ANKEF1, APCDD1L, APOM, AQP10, ARB2A, ARHGAP23, ARHGEF33, ARID2, ARID3A, ARIH1, ARL8B, ARMC6, ARRB1, ART5, ASPHD1, ASXL1, ATF6, ATL2, ATP11A, ATP23, ATP6V0D1, ATP6V0E1, ATRAID, AURKC, BATF3, BBIP1, BEND4, BEX4, BNIP3L, BOK, BRF1, BRMS1, C12orf75, C1orf198, C21orf140, C2CD3, C2orf68, C3, C6orf89, CA12, CACNA1E, CAPN12, CASR, CCDC121, CCDC160, CCDC38, CCDC60, CCDC61, CCDC69, CCNL2, CCNT2, CDCA7, CDHR5, CDK7, CDNF, CER1, CERS1, CFAP70, CFLAR, CHGB, CHRNA3, CHRNA5, CHST7, CHUK, CILK1, CLCN4, CLEC2L, CMBL, CMTR1, CNIH4, CNOT4, COBL, COG3, COIL, COL18A1, COLQ, COQ5, CPNE3, CRNKL1, CRTAC1, CSRNP3, CSTB, CTDNEP1, CTDSPL, CYP26A1, CYP2J2, DBN1, DCAF7, DDX39B, DDX51, DENND1A, DENND4A, DFFB, DIAPH1, DMXL2, DNAJC19, DNASE1L2, DNHD1, DNPEP, DOCK11, DOCK7, DPY19L3, DPYSL4, DUSP19, DYNLT2, ECE1, EEF1AKMT1, EGLN1, EHD3, EHD4, EIF3E, EIF3L, ELAPOR1, EME2, ENO1, ENTR1, ENY2, EP300, EPHA4, EPHB4, ESM1, ETV2, FAAP100, FABP5, FAM110A, FAM110D, FAM124A, FARSA, FASN, FAT4, FBH1, FBXO32, FBXO7, FBXO9, FEM1A, FGF11, FGF13, FGF2, FNDC1, FNDC3A, FOXD4, FOXP1, FRMPD4, FRRS1L, FUCA1, GADD45A, GAL3ST3, GAPVD1, GAR1, GGA2, GLMN, GOLGA6L9, GOLGA8A, GPLD1, GPN1, GPR62, GPR85, GPSM2, GPT, GRID2, GRID2IP, GRK3, GUK1, H2AC20, H2BC12, H2BC21, H4C4, H4C5, HACL2, HDHD3, HECW1, HELQ, HINT3, HLA-DOA, HMGB3, HMGCR, HMOX1, HNRNPC, HPCAL4, HPS4, HRH1, HS3ST3B1, HSD17B2, HSPA1L, HSPA4L, HSPG2, HTRA2, HYCC1, IDH3A, IDNK, IFI27L2, IFNAR1, IFNLR1, IKZF2, IL20RB, IL9R, ILK, ING3, INSIG1, IQCK, IRS2, ISL1, IST1, ITGAE, ITM2B, KCNIP4, KCNJ10, KCNK10, KCTD18, KCTD6, KDM4D, KDM8, KHK, KLC1, KLF12, KMT2D, KRAS, LAMA5, LAMTOR3, LAPTM4A, LASP1NB, LHCGR, LIMS2, LIN54, LMLN, LRRC14B, LRRC27, LRRC28, LRRC39, LSM5, LY75, LYL1, LYPD6B, MACIR, MACROH2A1, MAGEH1, MAGI2, MAPKBP1, MBLAC1, MED20, METTL24, MIB2, MIDEAS, MIDN, MIEN1, MIER2, MIMS2, MIOX, MPZL2, MRPL44, MRPS14, MRPS24, MRPS31, MSH4, MST1, MTAP, MTFR1, MTR, MYC, MYH3, MYO15B, MYO5B, MYO5C, NAA25, NAA35, NACC2, NAP1L2, NAT9, NBN, NCAM2, NCEH1, NCOA4, NDUFAF5, NECAB3, NEURL4, NKTR, NOB1, NOL4, NRBP1, NRG2, NRXN1, NSD3, NTNG1, NTNG2, NTRK1, NTRK2, NTRK3, NUTF2, NXT2, OLA1, OR13H1, OSBPL2, OSR2, OTULIN, PABPC1, PABPN1, PAFAH1B1, PAK4, PALD1, PALM2AKAP2, PAOX, PAQR5, PARP8, PCBP2, PCDH7, PCDHB12, PCDHGA12, PCDHGA2, PCNT, PCSK1N, PDIA2, PEA15, PEX3, PFAS, PFDN4, PFKFB2, PFKM, PFN2, PGGHG, PHAF1, PHF6, PHIP, PIF1, PIGK, PIGX, PJA2, PLAUR, PLCG1, PLCG2, PLD1, PLEKHF1, PNPLA7, POGLUT1, PPIA, PRCP, PRDX4, PRKCI, PROM2, PSMD5, PSMG2, PXN, PYCR1, PYCR3, QTRT1, R3HDM1, RAB11A, RAB2B, RABGEF1, RAG1, RAPGEF1, RAX, RBBP9, RBM14, RBMX2, RCBTB1, RCC1, RFX7, RGS10, RINT1, RNF123, RNF135, RNF139, RNF157, RNF26, RNFT2, RNPEPL1, RPL15, RPL23, RPL39, RPL7A, RPLP2, RPS4X, RSPH10B, RUMY1, RWDD3, RXRA, S100A13, SAMD9, SART3, SCAND3, SCFD2, SCHIP1, SCO1, SDC3, SDR39U1, SEC22B, SEL1L3, SELENOI, SENP7, SERPINF2, SERPING1, SERTM1, SEZ6, SF3B6, SFRP2, SGSM1, SH3BP5, SHISAL2A, SHLD2, SIRAL2, SLAIN1, SLC10A3, SLC12A6, SLC16A2, SLC16A9, SLC25A21, SLC2A3, SLC35G3, SLC38A8, SLC39A7, SLC44A2, SLC47A2, SLC6A5, SLC7A2, SLCO6A1, SMARCD3, SMG5, SMIM14, SMURF1, SNAP91, SNX5, SNX8, SORBS1, SPATA2L, SPATA31G1, SPATS2L, SRA1, SRC, SRP72, SSR2, STAG2, STARD6, STEAP3, STK24, STMND1, STMP1, STPG2, STXBP4, SYNGR2, TAL1, TCEA2, TCEAL7, TCFL5, TEAD3, TENM1, TEP1, TERF2IP, TEX11, TFAP4, TFPI2, TGFB2, THNSL1, THYN1, TIAM2, TICRR, TIE1, TIMM29, TM9SF1, TMC4, TMCC1, TMCO1, TMEM185B, TMEM221, TMEM237, TMEM254, TMEM35A, TMEM47, TMEM98, TNFSF12, TOM1L1, TOMM5, TP53RK, TRAP1, TRIB2, TRIM54, TRIP6, TRMT10B, TRNT1, TSC22D2, TSPAN7, TSPAN8, TTC16, TTC9B, TTF1, TUT7, UBAP2L, UQCC4, USP39, VAC14, VBP1, VCPKMT, VN1R5, VPREB3, VWA3B, WDR17, WDR20, WDR26, WDR5B, WDR83, WNT2, WSB1, WWP2, XPO1, YJU2B, ZBED3, ZBED5, ZBTB26, ZBTB5, ZC3H10, ZC3H12C, ZCCHC24, ZDHHC12, ZDHHC7, ZFHX3, ZNF146, ZNF217, ZNF266, ZNF280C, ZNF304, ZNF324B, ZNF337, ZNF451, ZNF496, ZNF557, ZNF562, ZNF677, ZNF737, ZNF749, ZNF76, ZNF766, ZNFX1, ZSCAN30

Column: cir-144-1409-s003.xlsx-3B_Data_source_Fig_3B-Unnamed_3
Genes (469): ACD, AKR1C2, APC, ARF1, ARF3, ARL3, ARPC1A, ASH1L, ATG4A, ATG5, ATP1A2, ATP6V0A1, ATP6V0A2, ATP6V0A4, ATP6V0B, ATP6V0D1, ATP6V0D2, ATP6V0E1, ATP6V0E2, ATP6V1A, ATP6V1B1, ATP6V1B2, ATP6V1C1, ATP6V1C2, ATP6V1D, ATP6V1E1, ATP6V1E2, ATP6V1F, ATP6V1G1, ATP6V1G2, ATP6V1G3, ATP6V1H, BAHD1, BAX, BCL2L1, BCL2L12, BCOR, BEND3, BLM, BMP2, BMP4, BMP8B, BRCA2, BRD1, BRPF1, BRPF3, BRWD1, C12orf76, CACNA1A, CACNA1B, CACNA1D, CACNA1E, CACNA1F, CACNA1I, CACNA1S, CACNA2D1, CAMK4, CASP7, CAV3, CBFA2T2, CCDC32, CCN1, CCND1, CD44, CD74, CDH1, CDK1, CDK2, CDK4, CDKN1A, CDKN2A, CENPQ, CFL1, CHMP2A, CHMP2B, CHMP4C, CHMP6, CILK1, CLN3, CLU, COL3A1, COL6A3, CPEB1, CPNE3, CSNK1D, CTNNA2, CTNNB1, CXXC1, DAND5, DKK1, DLL4, DMC1, DPY30, DR1, DYDC1, DYNC2H1, E2F1, E2F2, ECHDC2, EFNB1, EFNB2, ELF3, ELP3, ELP4, ENG, ENPP2, ERG, ESR1, EYA1, FBH1, FEZ1, FEZ2, FGF10, FGF2, FGF8, FGF9, FGFR1, FGFR2, FHL2, FKBP1A, FKBP1B, FOXC1, FOXC2, FOXH1, FOXO1, FOXO3, FOXO4, FZD7, GABARAP, GABARAPL2, GALNT11, GATA2, GATA4, GATA6, GJA1, GJA5, GJB2, GNB1, GNG2, GNG5, GREM1, H1-1, H1-2, H1-3, H1-4, H1-5, H2AC1, H2AC11, H2AC12, H2AC13, H2AC14, H2AC15, H2AC16, H2AC17, H2AC18, H2AC19, H2AC20, H2AC21, H2AC25, H2AC4, H2AC6, H2AC8, H2AJ, H2AX, H2AZ1, H2AZ2, H2BC1, H2BC11, H2BC12, H2BC13, H2BC14, H2BC15, H2BC17, H2BC21, H2BC26, H2BC3, H2BC5, H2BC9, H3-3A, H3-3B, H3-4, H3C1, H3C10, H3C11, H3C12, H3C13, H3C14, H3C15, H3C2, H3C3, H3C4, H3C6, H3C7, H3C8, H4C11, H4C12, H4C13, H4C14, H4C15, H4C2, H4C3, H4C4, H4C5, H4C6, H4C8, H4C9, HAND1, HAS2, HAT1, HDAC10, HDAC2, HDAC4, HDAC6, HDAC7, HDAC9, HELLS, HES1, HEY1, HEY2, HK2, HMGB1, HMGN5, HOXA10, HSP90AA1, HSPA2, ID2, IFNA13, IFT122, IFT140, IFT46, IFT54, IFT56, IFT57, IFT70A, IFT81, IGFBP6, ING4, ISL1, JAG1, JAK2, JARID2, JUP, KAT2B, KAT6A, KAT6B, KCNK2, KDM3A, KDM6B, KLHDC1, KLHL24, L3MBTL4, LAMA4, LDB1, LDLR, LEF1, LMNA, LRRK2, LRRTM2, LZTS1, MACROH2A2, MAGI2, MAML3, MBD2, MBD3, MBLAC2, MDH2, MDM2, MEAF6, MECP2, MEF2C, MEF2D, MESP1, MFSD6, MIS18A, MITD1, MLH1, MLH3, MORF4L1, MORF4L2, MRE11, MSH4, MSX1, MSX2, MTOR, MYB, MYH6, MYLK, MYO7A, MYOCD, MYT1, NALCN, NBN, NCOR2, NKX2-5, NOS1, NOTCH1, NOTCH2, NPRL3, NR3C1, NRBP2, NRG1, NT5E, NXT1, OCLN, OIP5, OLFM1, P2RX7, PAH, PAK2, PAX5, PAXIP1, PBLD, PCM1, PDCD4, PDE4D, PDE5A, PDGFRB, PGAP2, PHF23, PHOX2B, PIAS4, PIH1D1, PIK3R4, PITX2, PKP1, POLE4, POU5F1, PPARGC1A, PPCS, PRDM9, PRKAA1, PRKACA, PRKACB, PROX1, PTGER3, RAB14, RAB20, RAB31, RAB32, RAB34, RAB43, RAB7A, RAD50, RAD51C, RAN, RANBP2, RANGAP1, RBBP5, RBMS3, RBPJ, RFXANK, RPA1, RPGR, RPS3, RUBCN, RUFY3, SAP130, SATB1, SCD, SCG5, SCN2A, SCN3A, SCN4A, SCN9A, SEMA3C, SERF2, SERINC3, SERPINH1, SETD1A, SETD3, SETMAR, SFRP2, SGF29, SHOX2, SIRT2, SIRT3, SIRT5, SIX1, SMAD4, SMO, SNAI2, SOS1, SOX4, SOX9, SPP1, SPX, SRF, SRPX, STK24, STOM, SUMO1, SUN2, SUPT3H, SYCP2, SYNE2, SYT7, TADA1, TADA3, TAF10, TAF5L, TAF9, TAF9B, TBX1, TBX2, TBX20, TBX5, TCIRG1, TET2, TEX15, TFAP2B, TFAP4, TGFB1, TGFB2, TGFB3, TGFBR1, TGFBR2, THNSL1, TIGAR, TIGD1, TMEM100, TMEM161A, TMEM175, TMEM204, TMEM219, TNFAIP2, TNNC1, TNRC18, TP53, TP53INP1, TPM1, TRIAP1, TRIM16, TSC1, TSPO, TTC21A, TTC21B, TUBA1B, TUBB2A, TWIST1, U2AF2, UBE2B, UBE2I, UBQLN1, USE1, VIM, VPS13C, VPS4A, VPS4B, WDR19, WDR5, WNT10B, WNT2, WNT3, WNT3A, WNT5A, WNT5B, YWHAB, YWHAE, ZC3H12A, ZFP28, ZFPM2, ZIC2, ZNF268, ZNF304, ZNF335, ZNF423, ZNF462, ZNF610, ZNHIT1
